Paper: PMC5517520 (part 31 of 64)
Source: Rummagene, which extracts columns of genes from supplementary tables. Genes are given as human symbols even where the study used another organism, and not in the table's order.

Column: 41598_2017_5960_MOESM5_ESM.xlsx-Supplementary_Table_5-Unnamed_229
Caption: (PKSP) search to identify novel putative substrates of these kinases. The resulting search produced 1234**5**  Supplementary Table 5
Genes (694): SLBP, PCDHGC5, PLEC, TRIB3, KIAA1671, SPATA12, NDUFS7, NLGN1, MKNK2, CDO1, ARHGAP32, ARHGAP23, CFC1B, LARP7, ITGAD, TICAM1, BAHCC1, CCDC88C, LRRC37A, CPT2, KDM5C, MXRA5, MYO15A, PAPOLG, CCDC175, SCRIB, MPPE1, ADAMTS17, RNF157, MYBL2, MAML2, CLN3, PHTF1, IRS2, FSCB, RNPS1, IGSF3, ELK1, GMPPB, NIBAN3, LHX9, EXOG, CEP89, OR4E1, PODN, MYO9B, FYTTD1, NCBP3, ZNF675, MAML3, LRRK1, NEO1, ABI3BP, PHF21B, AREL1, AJUBA, MCL1, MED12L, GPR32, TSSK1B, TOPORS, NOL6, THOC2, ZC3H7A, MUC20, ARHGEF17, CABIN1, ALDOA, POMT1, TGFB1I1, OR5A1, CCDC86, SRRM1, TPPP, GCOM1, BSN, CASR, SALL3, RNF111, ZSWIM8, FLNA, BRD8, BICD1, THUMPD3, MYO9A, SRCAP, ARMH3, CFC1, XKR9, TACC1, TMEM200C, BHLHE22, ARHGAP12, ALDH18A1, MAX, CSF2RB, INSL6, MAN2B1, SPTBN5, ATP6V1A, ZNF843, TAOK1, TCF3, NEK10, LEMD2, TCIRG1, KDM5D, PHC3, ZFP91, ZFP90, SLITRK3, RBCK1, PAK6, NR4A1, NFE2, BCL6B, IQSEC1, MAP3K10, PTGDR2, LMF2, NLGN3, FOXE1, TMC8, TAF2, ANKRD34A, DHRS11, ASH1L, CEP126, IFI44, PCDHGB6, VPS18, NPHS2, SLCO4C1, NOTCH1, FBXO11, MEX3D, DDX39B, PCED1B, MUC4, MYO1F, CYFIP1, RGS12, C9orf152, MECOM, PLEKHA4, KCNQ3, SCNN1D, POU6F1, MTHFD1, RPS6KC1, OR56B4, ZFYVE26, PAK1, TMEM131L, GLYAT, TMUB2, NFIC, PCLO, DIP2B, CS, WDR87, CLASP1, DACT3, USP25, FOXD1, MMP14, NTN3, MTMR3, TCF12, HMX3, SOWAHB, LRRC32, CBFA2T3, GRK1, SAMD14, CHAMP1, MAP1A, SPATA31C1, CDC42BPB, SLC4A11, ZSCAN5A, KIAA1217, ENDOD1, LSMEM1, RNF225, TTLL11, GREB1L, CDK12, SETD5, SRSF11, ENTPD7, SACK1H, PIEZO2, ZC3H18, PABIR2, NKAIN4, CNOT12, EIF3G, TBX22, DPP10, NELFA, KIAA2013, FRG2C, VGF, RECK, IER2, EPHX1, TBX15, PYCR1, LRRC14, TOPBP1, ZNF544, SRRM2, DNAAF2, WFIKKN1, FAHD1, COG5, LRRC61, USP10, FAM13A, CYP7A1, CDK13, SLA2, GPR162, NLGN4X, KIR2DL5B, CCSER2, ATCAY, TRPC1, PPP1R16A, AHCTF1, PARD3, PODNL1, SLC43A2, PJA1, UNC13D, PDE3A, PIK3C2B, ADGRL1, SOD2, CCAR2, LTBP2, ATP1A2, HNF4A, NLGN4Y, UNC80, IPO8, FXYD7, CBX3, NOTCH4, R3HDML, WBP11, ST8SIA2, C2CD4C, ASB10, ARID1A, ITPR1, ELL2, SLX4IP, MLXIPL, TOP2B, PRR12, ARID1B, MAS1L, TOP2A, OSMR, SPOCD1, PCDHGB5, RTL3, USP34, MUC16, ADGRA3, MRPL43, MAP7D1, GRIN2D, CYP2S1, AGAP3, ELK3, AGRN, RNF213, ZNF366, DNAH11, SNCAIP, FAM221B, CRACD, FGF14, ZNF536, ADAR, EPB41L1, CHTF18, PPARGC1A, STRA6, BAP1, MAST4, SLC45A1, NLRP11, SZT2, GAPVD1, GTF2I, GRK7, MEGF10, SH2D5, KLC3, RSRC1, ARHGEF18, S1PR5, DIP2C, MDN1, C14orf180, ADAMTS9, TBC1D1, SETD1B, MINDY4, TAF4B, MIDEAS, NUDT19, PCMTD1, C11orf96, ZNF518A, JAG1, KIR2DL5A, MAP7, SLC16A13, ATRN, MSH6, RRP12, POU2F3, KCNC2, MTOR, URB2, HID1, NCOA7, SMG7, SELENON, SHANK1, WASF2, KATNIP, OR5AU1, P2RX6, ABCA2, MAK, PCNX1, ACKR3, FBXL12, ALX3, BRD7, SHFL, KXD1, SH2D3A, AKR1A1, MAP3K21, MFSD2B, EIF4G3, ZNF318, SYT15, PRPF8, PAK4, NHSL1, TET1, HMBOX1, ZMAT5, RGS22, PPP1R12B, SLC38A10, PRICKLE3, PPP1R10, FGF12, KEAP1, METRN, ASXL1, ACSM5, NUB1, CYBA, ZNF652, MMP11, TCTN1, NPDC1, CADPS, TMEM18, TANC2, METTL14, EXOSC2, HIVEP3, DLC1, PLXDC1, DDX23, DLG1, EIF2B5, USH2A, WBP1, AMBN, WNK4, ZNF507, BRIP1, PLXNA1, RPP21, OXNAD1, LUZP1, HHATL, SH3PXD2A, E2F4, ANKS6, MAP2, CLASRP, C2CD3, EPHA2, RAVER1, ENTREP2, DVL2, LRRC9, PGR, FAM53C, MTCL2, HCN4, DPH7, PIAS2, ATP7B, RASL11B, ALS2, CTTN, NUP98, CCDC177, MSS51, NPY, ADAMTS4, PTPRZ1, NCAPG2, CAMKK1, MAGEB6B, FAM124A, GSTM4, DGKZ, NR3C2, CCDC120, UPF1, TEP1, NEDD4L, HDIP1, RIMBP3, DOLK, USP2, MYO18A, BAIAP2L2, HSF1, IGFBP7, ROCK2, APOB, DELE1, EHMT1, TCF4, CUL5, FAM186A, GPR153, ZNF395, LILRA6, RIMBP3C, SLC5A5, ZNF628, NKAPL, IL17RA, ZNF385A, PLXNC1, PTPRS, PRR30, ATP6AP1, GDF7, RBM15B, INPP5D, COL4A4, ABCA7, PRR14, EFHD2, NME9, SLC30A6, MIGA1, COBL, CA14, PKD1L3, DMRTB1, DENND2B, FFAR4, POU2F2, PARP14, HTR5A, IQCH, ZNF83, DIDO1, EIF4H, SACK1E, ALOX12, RMI2, C1orf216, KMT2D, PPP1R12A, AKAP8L, SHF, SENP7, HDGFL2, MYL11, PARP8, RIMBP3B, RIPOR1, ARHGAP20, MTX1, MYLK, MRC1, PNPLA1, NCAN, CDC42BPG, GLI1, NFIA, LILRB3, AP1G1, DDX28, EPHX3, C10orf95, ATP6V0A2, FAAH, RANBP3, MAPK13, AKAP13, RTTN, UBR5, C5AR1, NYNRIN, WASL, CNN1, IGDCC4, AXDND1, INTS2, PCDHGB4, CCDC6, DRGX, NPAS3, SYNGAP1, PALM2AKAP2, TAF1, CDH17, TTBK2, DLG5, LIPE, FASTKD3, MGA, PAK2, MINDY2, SETD2, TBC1D9, NUP153, ALDOC, MISP, CCSER1, NHSL3, SHISA2, TBC1D4, BIRC6, NKG7, KCNA5, TCAIM, GOLGA7B, CKAP4, SCAF1, ASPSCR1, OVCH1, SHROOM2, ERBB2, CRADD, PHF1, UNC5A, MYRF, BRCA2, KCNK4, CACNA1G, POLE, C5orf63, CKAP2L, EXPH5, MYZAP, COA8, JADE1, ZFP69B, PRDM11, TRIM28, HECTD1, JPH4, HES6, CPN2, GP6, PHACTR2, IFRD2, TFB2M, XRCC4, EHMT2, SSBP4, CD163, PRRT4, ABAT, SH2D3C, PDLIM2, CLDN12, NCOA6, MAPK4, ZZZ3, PPP1R15A, GPR151, PRUNE2, TMEM245, FLVCR1, PARD3B, SPRY4, SORBS1, KDM3B, METTL26, SH3PXD2B, STAR, AGTPBP1, DNAJC14, PAK3, DNAJC8, GJA4, GAS2L2, CYB561, INHBE, PKD1, CYS1, PCDH7, HJURP, CCDC47, RELL2, PLEKHG6, MACF1, ASCL2, EMD, GRIN2C, AMHR2, FKBP6, MBD6, RIMOC1, MTRF1L, CCDC39, PPOX, RAI1, BAZ2B, ARHGEF40, CNTLN, SGMS2, HMGXB3, DENND4C, TANC1, AGBL1, GDF15, EPG5, OR5C1, PTGER4, ATP5F1B, RREB1, VCY, RAB11FIP1, PODXL, NAA16, BRWD3, KCNN2, OLFM2, CNNM1, ARL8B, CREBZF, BSCL2, DNAH7, PRPF40A, MAST2, EEF2K, PTPN13, SH3RF2, RC3H1, SLC25A10, WEE1, RNLS, GMEB2, TMEM127, CEP295, SNX11, SRRM4, KLHL3, IER5, MKI67, HNF1B, TESK1, BRPF1, KLHL22, NOCT, OR5F1, NUAK1, ALDH16A1, LHX2, MEIOC

Column: 41598_2017_5960_MOESM5_ESM.xlsx-Supplementary_Table_5-Unnamed_230
Caption: (PKSP) search to identify novel putative substrates of these kinases. The resulting search produced 1234**5**  Supplementary Table 5
Genes (1029): DMWD, ABCC4, STMN3, NRDE2, HMGB1, MCM10, OFD1, TG, ATAD5, ZNF468, TNRC6A, LRCH1, CCDC106, ACTA2, MINAR1, BCS1L, VWA5A, TMEM200A, CARS1, SGSM3, FBXL19, FBRSL1, KHDC4, AFF2, KCNA6, PCLO, ANKRD36B, TP53BP2, AKIP1, SPATA31E1, FNDC9, ZNF638, ZBED11, CDH15, CDK17, DNM2, DOCK7, ARFGEF3, CCDC27, H1-1, MUC7, TEX9, ST3GAL1, GOLGA4, KRT40, OSTN, SH3GL1, MAFF, TRIO, CTIF, BTBD2, TNK2, ZBTB17, HRNR, CEP164, ANLN, CSMD2, COA6, NACA, FAM193B, CHAF1A, CAPRIN2, CYB561, TRIQK, EBLN1, LIMCH1, TENM1, SACM1L, BUD23, SLC12A2, TMEM41B, PLEKHA5, TCF20, LRRC26, TMEM222, BOD1L1, CRYBG3, MSL3, TMEM196, ITGB3, MAN2C1, PRPF31, ST18, RPS6KA5, ARHGAP33, CDH23, PRPF40A, SMARCA1, LIPE, NEDD1, RSRC1, CD44, CETN2, MYO5C, TTN, MYH7, RNF169, L3HYPDH, LRP6, THRAP3, SBNO2, NOLC1, POM121C, CASR, SNURF, SIPA1L3, SEC24B, SLC1A3, ZXDC, KLHDC3, RNF146, ZNF217, MARK3, TMEM39B, HPS5, LY9, LPP, SFMBT1, ITPR2, MRPS18A, ADCY9, COG4, BNIP5, ENDOD1, THOC2, E2F2, WDTC1, MT-ND1, FOXF1, LRP5, OSBP, EML5, KMT2A, SPAG17, FREM3, CALD1, PKD1, HIVEP2, SPNS2, INHBC, CPLANE1, GPRC5A, ZFYVE9, PHF21B, PAK2, AHCTF1, PLCH2, DFFB, KAT5, ASCL5, PRR14L, ARHGDIG, AKAP10, MYO7B, FBXO11, PPP1R13B, RAB11FIP1, PATL1, ALDH16A1, CFAP74, MAP2, RPL36AL, NOX5, ACTC1, OR5D13, CTU2, DCST1, MUC6, MGAT1, DICER1, TRARG1, GRIN3B, SCAF1, PPIP5K2, ZNF644, ITM2C, LY75, MEIOB, TUBA1A, SKIC2, ACTG2, HMGN1, ARAP1, KMT2B, EMSY, ARAP2, POLH, POU2F3, PROCA1, SLC13A2, EPHA3, GRM6, DNAH10, ZMIZ2, KIAA1210, PDE11A, WWP1, UNC13C, IL16, ZMIZ1, FERMT3, GTF2IRD1, XPO7, TBC1D4, CEP128, CHEK2, CFAP119, TOGARAM1, GPR153, PRPF19, PRDM8, TM7SF2, ZFP36, RAP1GAP, FOXD2, MIA2, RUFY3, ZFYVE28, GREB1, MYCN, SPTA1, KIF13A, CEP126, CIDEC, CELSR2, ZC2HC1C, EFTUD2, ARHGAP32, TJAP1, SRCIN1, PLCL2, JKAMP, GALNT17, LRRC41, CSMD1, ASH1L, ZBTB8A, RIMS1, MAP1B, OSGIN1, MAPKBP1, THSD7A, FKBP1A, MYC, PPP2R3A, UGT8, CARMIL3, CKAP2, NDEL1, PDLIM7, CD180, RUNX1T1, AGBL1, HIVEP1, NRG3, CEP57L1, HTATSF1, E4F1, ZBTB38, MACF1, FGF1, LNX2, UBAC2, CAMTA2, TICRR, NEK9, IGFALS, PNPLA1, CCDC22, PCK2, DLGAP3, MELK, TSC2, DLGAP4, VWF, OR10C1, WBP11, IQCE, SMTN, TRO, ABLIM3, CAND1, DNAJC25, TRMT44, DSG1, ITGAD, SARAF, PLA2G3, SVIL, IRS1, PKP4, CSMD3, KCTD21, NHSL2, NPIPB15, SAMD15, PPP1R42, USP37, WNT9A, AFAP1L1, HOXA5, GOLGB1, UTP18, KCNQ1, NUP62, UTY, OARD1, ZNF516, ARHGEF12, TOPORS, MEGF8, HAO1, RUBCN, RABGAP1L, TDRKH, CEP192, GMDS, FLYWCH1, PTPRZ1, DIP2C, FAM131B, FANCG, SLC4A1AP, PRMT9, ZSWIM8, CAGE1, IL33R, TNXB, EIF4ENIF1, CASKIN2, MCTP2, C1orf141, BTBD8, LCORL, BIRC6, SPEM2, SPTBN2, MLPH, IGSF22, ANKUB1, AKAP6, BBS9, DIP2A, SCN1A, SMC4, FLRT3, VCAN, IGHMBP2, UBA1, BPNT1, SH3RF2, EGFLAM, SCMH1, STARD9, NOS3, SHPRH, LINGO3, XRCC4, COPE, ENTREP2, PCDHGC4, SCN3A, CARHSP1, DDX10, FOXJ3, SFMBT2, SLC44A3, DST, UTP14A, HIPK1, MROH7, USP36, TMPRSS9, SEC23IP, HECW2, CCP110, PWP1, IPO8, MAST1, HMGXB3, GABRA4, NPW, RPL36A, ASB12, ATAD3B, MAPK4, ATAD3A, ZNF687, VPS28, RAB3GAP2, RGP1, AP1M1, UNC80, LYN, DBX2, PZP, ZDBF2, PRP4K, PDCL, USP14, RAD54L, HERC3, LMF2, CHRNE, MEIOSIN, FAHD1, ACTG1, KLF6, MRGPRF, SLCO3A1, TMUB2, SETD2, FAM186A, DDT, TBCK, TP53BP1, NDE1, REST, SYCP2, MAGEC1, RAPGEF2, MTMR12, TBX15, SAG, BAZ2A, URGCP, USB1, PCDH12, WNK3, APOA5, ZW10, NGEF, IL4I1, ACSM2B, EML6, USP53, PODXL, FOXD1, KCNJ8, ERAP2, PPP1R15A, POLR1G, LRTM3, PRKAG2, IGSF8, RAPGEF5, MBIP, COL27A1, RXRG, FOXF2, UNKL, ACTB, MYLK, HLTF, PHOX2B, LRP4, SENP7, HSP90AA1, MYO15A, ZNHIT2, ATP5PD, PTPRS, CDK15, AP1M2, ANKRD12, PHF11, NPY2R, AGAP3, CDK13, PLCG2, FRG2C, ZFR, THAP5, MMP12, APOA4, FBXO30, RPP21, OBSCN, MTTP, ARMCX4, NUP210, ARHGAP45, FOXK1, CPAMD8, PLEKHH2, TMPRSS15, SAXO6, BBC3, SPOCD1, FSIP2, ADRA2C, TMEM43, NFIB, SCN9A, DNAAF11, HMCN1, PTCHD3, COG6, ADAR, ALKBH1, PDE4DIP, SLC13A1, ACIN1, MSL1, WDR7, FBXL5, KIAA0753, SDAD1, NSFL1C, POU2F2, CCT4, SLC1A7, NUP98, POU2F1, PACS2, SYNE1, FOXO4, HAL, RPL36A-HNRNPH2, CEP295, TAF4B, NEURL1, SLC9A7, SOWAHB, NFE2, CHD9, NPR2, FAT1, SUCO, KAZALD1, MAST3, KIF26A, CSF3, BSCL2, CTDP1, MAGEE1, APC2, GAPVD1, ACSM3, SLC49A3, LAMA4, PPARD, EFNA1, EPPK1, SYNGAP1, ARHGAP20, MCMDC2, TTC28, PITPNM2, ABCC6, MPP2, TRABD2B, SPINK5, OR8B12, ELMO1, ITSN2, LSM1, SYT17, MMP2, MLXIPL, PDZRN3, PHETA2, KIAA2013, ZNF518A, PTPRJ, ZC3H12A, ZNF451, MAST4, CELSR1, OR5C1, RIT2, C19orf47, IRAG2, CCNB3, ARID1A, PCNX1, ACTA1, FOXL2, PIP5K1A, DCLRE1A, FNDC5, PPP1R26, SFR1, PIGR, DPP6, ANKRD36C, OSBPL10, TESK2, MAP4K3, SERPINB12, CADPS2, LGALS4, CFAP47, PUS7, OSGIN2, XRCC2, KCNN2, ATP7B, PAK4, SPAST, APOB, KATNIP, ACSM2A, MON1A, ZNF609, SETX, AXL, RYR1, CFAP96, SCN7A, JHY, BAZ2B, SART1, FGF12, ZNF518B, UCP1, ABI3BP, FHIP1B, ERBB3, NR4A2, POLQ, BDP1, UTP14C, CASKIN1, FAM180A, BSN, SMG1, GNPNAT1, MBD5, NEK4, CEBPB, DCLK1, DSP, CCDC88A, DUSP16, NLGN1, HSP90AB1, CCDC87, ZDHHC17, NSD1, LONRF1, GLI3, SF3B1, WDR81, RIDA, GTPBP4, BCLAF3, SRRM1, UBR4, GRIN2A, SNX11, LARP7, TRDN, CCDC88C, CNTROB, COX4I2, NTN4, GIT2, CDON, MYH3, DNAJC11, RASA2, C2CD4C, PAK1, CMIP, ABCA3, MSRB2, NCOR1, OTOL1, ARRDC3, ITGA9, PDE1B, FIMP1, DEPDC1, CFAP70, NCOA3, RASAL2, ARHGEF17, SEMA5A, FBXO42, SEZ6, CRTC2, GTSE1, UNC45A, NAV2, ZDHHC5, POLR1E, ATP2B4, DLGAP2, PDE1A, NCF1, CHTF18, P4HA1, GPRC5C, SNED1, ATP2C2, MS4A14, CPEB2, INO80C, BTBD1, PCDHGB1, HIPK2, PTPN14, TJP3, C1orf116, SPSB1, NCKAP1, KAT8, KANSL1, HELQ, AMN, THRB, LAD1, PANX2, BCLAF1, EPN2, TRAIP, GAREM2, HDAC10, MCPH1, THAP10, SPRED3, LNX1, SPMAP2, AREL1, BLM, PROB1, SETD1A, CBL, SYNPO2L, MCM3AP, ATCAY, CETN1, HUS1B, PAK5, PEPD, SALL1, CEP44, ACTBL2, ZFYVE16, NLGN4X, E2F8, PEX7, KIN, HAMP, MED1, NLGN3, SPINT3, DPYS, ITPRID2, MAP3K7CL, FOXRED2, PRRC2C, RASIP1, COPS7B, GPR84, TNRC18, ZBTB40, SCOC, KANSL1L, PRKAA2, LRRK2, CYLC2, BTBD9, ZBTB12, GPR179, RUVBL1, CUL9, ZNF804B, HNF4A, EPB41L3, SIK3, CHD4, TAS2R3, DDHD1, XPC, GAB3, PAX4, MYOG, RBM22, SCN2A, CEP350, MRPS18C, IFNAR1, CTSH, NEU1, COL12A1, RP1L1, CHD1, EXOC4, DLEC1, RYR3, EIF2A, HSDL1, CATSPER3, ANKRD11, VSIG10L, SPATS2L, STAT4, NLRP10, SMG9, PLCH1, GCC1, ZNF143, XYLT1, MARK1, PINLYP, MEI1, CELF4, MADD, RPS4Y2, NHS, GRIN1, ANKMY1, IPO11, PMS1, SGO2, PDE1C, ASXL1, TBX6, LRRC49, TNC, MZB1, VWA3A, GPAM, GPRASP2, CTHRC1, CCNDBP1, TIGD4, C2CD2, PRR36, FAM217A, LIN7A, STPG2, GP5, ALMS1, FLRT2, OR4E1, CDC20, SPSB4, MEPE, TEK, CFAP299, ATAT1, MGA, PYGL, SERPINA2, BACE2, CAMK4, GAB2, GAB1, SHROOM3, NPFFR2, ITSN1, ZFHX4, CCT7, NCOA7, C3, ABCD2, CEMIP2, KIF13B, HSPG2, ZC3H12C, MANSC1, TNR, RRP1B, SELENOS, PSMG1, PPRC1, YLPM1, TSHZ3, SH2D4A, ATG16L1, PLCE1, NOL12, SPART, FAM161A, ODAD1, ILF3, KIF3A, LRRK1, DPP10, KIFBP, FAM151A, APBB1, RAB11FIP5, ZNF830, RSL1D1, LIAS, SORCS3, CDK18, UBD, RHEB, ZSCAN21, ATP8B3, AP3D1, MYO3A, KMT2C, CFTR, ICAM5, GNL3L, RPAP1, RBM15, SH3GL2, BCAN, LRP1, PHF12, SLC24A1, TMEM150A, KRABD2, ANKRD36, FHOD1, WDR62, POTEA, RANBP3L, TBX2, AK9, GCNA, TDRD3, MYO10, NUP214, KLK7, ALPK3, ECE1, KDM6A, PIAS3, B3GNT3, TNS3, HAUS6, KIF18B, OR4F15, RFX5, MUC12, FOXM1, TPMT, NLGN4Y, TSSK4, LETM2, CIITA, TMEM120A, TCP10L, ARHGEF40, PDE5A, RIN2, FXR2, VCPIP1, CD163, ADGRG4, ZNF800, NOTCH2, FKBP1C, CEP290, CDC42BPB, PLAT, TIAM1, CRYBG2, AKAP13, NSD2, CD99, GALNT5, HSF1, ARID1B, MUC16, MAP3K2, PRL, HMGB2, PFKFB4, NAA30, IGF2R, ANKRD33B, MUC19, HMGB3, CARD6, DTNBP1, SIRT1, USP34, PKN1, ASPM, IL18RAP, AGAP5, MST1R, PRDM2, ZYG11B, PAK3, ATP5MC2, PAK6, PARP8, SLC6A1, CCNB1, PDZD2, ANKRD53, SLU7, CEP85, ANKRD42, EFR3A, KIAA1671, PIKFYVE, AGAP9, ASPN, PJVK, SETD1B, DGKZ, IL12RB1, SUPT6H, CCDC93, TPRN, SCN8A, HSD17B12, BRWD1, NOC2L, ADAMTSL3, STK11IP, KCNB1, RIPOR3, DGLUCY, ALS2, MAMLD1, ITGA6, MICU1, COG5, RASL11B, PYGM, ZNF574, EIF2AK3, OR6C68, MTBP, NKX2-1, AFAP1L2, METTL16

Column: 41598_2017_5960_MOESM5_ESM.xlsx-Supplementary_Table_5-Unnamed_231
Caption: (PKSP) search to identify novel putative substrates of these kinases. The resulting search produced 1234**5**  Supplementary Table 5
Genes (401): PKP1, APOA5, NCF2, CLSTN2, ELOVL5, OGDH, NAA30, CHD1, CHM, SLC35F2, NDC1, NOL4L, AKAP6, BCL7B, NR3C1, CHD5, ALPK2, ACAT2, SH3BP1, ADGRG3, PICALM, KIAA1549, PRP4K, GCN1, CFDP1, CHMP4C, SCN11A, FBLN1, NEURL4, NCOR1, TUBA4B, SRRM4, BCAS3, PHC1, PWP1, VPS54, SUN2, CNTNAP5, MRPL24, EPS8L1, KMT5B, HMGCL, DESI1, NHSL1, TEP1, RTL3, TRIM58, SETMAR, STRADB, FAM133A, EDEM3, ZFPM1, KRT71, MTCH1, HEXIM2, SZT2, TNRC6C, LIMD1, VASP, PCDHB12, GPAM, UBE2O, KIF26A, ARHGAP10, RBMXL3, GALNT18, PRR35, SLC25A46, ASPSCR1, SH2D5, PLAA, CCM2, FREM2, USP42, MAZ, SHOC1, ADAMTS10, ALPK3, TAF4, SALL1, MACF1, RBMY1F, HSF5, SYNJ2, DDR2, IMMT, NALCN, USP9Y, CNOT11, SKOR1, RBMY1B, TTC34, MAGEL2, MICAL2, GPATCH8, ZFP37, CTCFL, MYRF, ACVR2A, MEA1, PLXNA4, CWC27, PLCH1, CPLANE1, ZNF609, PLEKHG1, FBXW5, GBX1, RIPOR2, MAP3K5, PSEN2, SCN2A, ZNF335, COMMD3-BMI1, RNF166, GAK, DLC1, UNC80, MFN1, TRNAU1AP, FUBP1, RAPGEF4, FANCA, UBN1, NGRN, ERO1A, PER1, S1PR3, UBE3C, DLG5, PPIAL4G, ZNF446, IRAG2, TRANK1, PPIAL4A, SLAIN2, CD22, NSD3, DCTN1, DMTF1, TNFRSF1B, TET1, RBM39, TTBK1, HERC6, LMLN, HERC1, PCARE, BMI1, CDK16, EHHADH, IL6ST, SWSAP1, SEL1L3, SSC5D, PAPSS2, APOBR, MUC17, RBMY1E, LLGL1, PPP6R1, GDPD1, BRD3, TNR, SCN8A, NOP14, PLIN4, GGT7, ACO2, RBMY1C, ALG13, SCN1A, PLCE1, STXBP5L, ST14, CNTROB, PRDM15, PIGQ, GRIA1, FYN, SANBR, ARHGAP21, PIK3R2, SRC, CMYA5, ACOT7, SLC37A3, CC2D1B, SLU7, ST18, SLC39A1, DNAAF9, RNF146, NUP153, OR10G3, FGR, DCX, MAGEE1, KDM5C, MRTFB, SLC16A12, KHDC4, LRTM3, CASP8AP2, SCRT1, GTF2I, YWHAH, SPTBN1, GPI, KDM5B, TRIM35, MAP2K1, MTUS2, NFRKB, CKAP2L, ASH1L, CHD1L, CBL, SLC43A1, C8orf33, DCHS1, RARG, KRT1, ARHGAP26, MYH7B, SMARCE1, HNRNPA1, MAST2, MICALL1, GASK1B, BCL2L14, PLXNC1, ANKIB1, TCHH, DNLZ, HSD17B12, ADGRG4, MEGF6, TCF23, CACNA1A, OPA1, FCHO2, ZNF415, MAP1B, PXDNL, DOCK6, RBM15B, UBE2E1, LRRC25, IRS4, CFAP54, IFNAR1, TTN, NAV2, PRICKLE3, PPIAL4D, ZNF385B, PCNX1, NACAD, WDR47, OSBPL9, SUPT7L, DCAF4L2, BCORL1, KNL1, ZEB1, CLN5, WNT9A, MTMR9, PLCB2, SCYL1, LZTS3, NOL7, MYOF, GAS2L3, CEP44, FYRD1, TRAK2, TOP1, SECISBP2L, FLT3, RBMY1D, HRNR, SEMA4G, C16orf78, STARD8, ZBTB11, FGFRL1, ZNF622, MAP3K1, MRPL37, SETD1B, REXO4, UBE2E2, SLCO1A2, SPAG1, MYLK, MUC16, CAMK2B, FOLR3, LRBA, ATXN3, KMT2E, CDC20B, GIMAP4, MED1, CABIN1, SPNS1, RIPOR3, DMRTA2, SYNPO2L, ADCY6, CFAP221, SHANK1, USP10, OXR1, PPP1R12A, STOML1, FASTKD5, OTULIN, AHCTF1, RRP9, RBMY1A1, USP6NL, SCN4A, WDHD1, PPIAL4C, GARRE1, SPN, MINK1, RASSF7, BRWD3, RASA3, LMTK3, CTDSPL2, LRIF1, ARID1B, GATA2, SF3B1, KRT2, PHLDA1, ZNF268, ABCA2, SCRIB, SYNPO2, PKD1, SOS2, PPIAL4F, CPB1, TCTN1, ZBTB40, NPC1, SNX31, ACACB, PTPN14, LEPR, COG1, FLNB, GPR157, SMG8, COL27A1, PXN, MATN2, TOP3A, POLE, UBE2E3, MIDEAS, MYO15B, SRRM2, BRD10, WEE2, GJA8, PPIAL4E, PINK1, FLOT1, CALD1, ABLIM1, ZNF148, PGBD3, BAG1, MUC19, WASHC5, KIF21A, SCAP, EIF3E, NUP42, HPS5, ZNF800, RCC1, TNRC18, PLEKHA4, PITPNM2, CIC, REV3L, EFCC1, CIMIP5, BRD2, UPRT, ANO2, SVIL, PNPO

Column: 41598_2017_5960_MOESM5_ESM.xlsx-Supplementary_Table_5-Unnamed_232
Caption: (PKSP) search to identify novel putative substrates of these kinases. The resulting search produced 1234**5**  Supplementary Table 5
Genes (1262): AGAP1, PDE4A, MAZ, RIMS4, ABCD1, CEP70, TRRAP, GLYATL1B, MYO9A, LGALS3BP, MRPL34, GTF3C3, PTPRG, PPP1R14D, UTP6, SAMD4B, KDM5A, CRACDL, SEC61A1, GNL1, PRTFDC1, DMXL1, SHISA2, TANC1, H2AC14, NUDCD2, DGKK, PRDM4, ELFN2, ACADS, GLB1L3, CFAP54, SH3BP1, TRIO, IST1, NPY4R, EXOC3L1, EVC2, TMEM71, TIMELESS, MISP3, TAPBPL, SH3GLB2, SRSF7, KAT7, CCDC25, RBM19, MCRS1, SETDB1, WASHC2C, IQCC, BIRC2, CEP170B, SPATA20, HLA-DRB5, PJA1, DYRK2, SPATA31H1, ATP8A2, GLS2, PABPC1, LIMK2, CFAP45, ZSWIM8, GUK1, EFR3A, RIOX2, RMDN2, TMEM82, RPL13A, BKGD, MTUS2, BEND4, MCC, DNAJC4, MYL9, LIMK1, MINDY1, ADGRG3, IGF2R, ALS2, ARHGEF2, CKMT1B, H2AX, USP51, RAB34, ANAPC7, AMPD2, BRWD1, SERPINB2, SH3PXD2A, VEZF1, TEP1, NLRP13, TUBB6, CACNG1, CITED1, TUBGCP6, CMTR1, AFF3, DGUOK, STAT4, LYRM2, MOGS, POLL, FGD2, MYO18A, CEP250, PPARGC1A, GMEB2, DLD, PLCL2, GAREM2, CENPN, HCN4, UBN1, GRM5, HMBOX1, MACF1, NAE1, RGPD1, AKNA, C2CD4A, RBM6, GRIN2D, TCF3, LRRC42, PROB1, ANKHD1, GXYLT1, BTNL8, HSF4, TRANK1, WNK4, ARL6IP4, RAB43, OR2D3, ACY3, KIF21B, SV2B, CPNE8, CTNND1, CKMT1A, COL16A1, ARHGEF10L, DONSON, PRRG3, IMMT, RAPGEF6, SCAF11, CUX1, TESK2, UQCRB, MYH13, CACNA1H, ZFHX4, MNS1, RPS11, KIF2B, SCNN1D, PNISR, CSPG4, CCDC181, FRYL, HMCN2, PDGFRA, CAPN3, GUCY1A2, BFSP2, DLG5, MTHFD1L, SDK2, GATA6, PIKFYVE, CDY1, ADGRL1, PCDHAC2, MYO10, LCORL, CAMK1G, ARL13B, FAAP100, ABCB5, CYGB, MAP2, ALPL, PDAP1, PIK3C3, CIMIP4, DDX47, CNTD1, RNPEPL1, LMNB1, LENEP, GAL3ST4, CLBA1, DOCK8, MAD2L1BP, CNTNAP5, ARHGEF12, TTC24, NES, BAHCC1, SCAF4, NEXMIF, PER2, MROH6, DDI2, THPO, SDCCAG8, JMJD1C, POLRMT, ADGRV1, STAB2, ZDHHC8, CEP350, NKX1-2, NAB1, C15orf62, PHF23, NEB, JCAD, RNF220, RERE, UBE2O, CHD7, BDP1, DNAH1, DYNC2H1, USPL1, SNUPN, THAP5, PRPF38B, TMEM254, APOBEC1, SYDE1, MSH6, ABCB11, AGBL5, APOB, SNRNP70, NRG2, DPYSL2, PPP1R21, SVIL, NKX2-5, MTHFD1, CDK14, ZNF804A, ANKRD34A, ZNF549, FRY, HASPIN, TNRC6B, LRTM3, ARFGEF3, PEG10, MYH7, TMEM45A, RWDD2B, KCND3, HCN2, NET1, DIAPH2, ZDBF2, CENPF, CUBN, SEPHS2, SPTBN1, CTTNBP2NL, TRAPPC9, F8A1, FAT2, PARP14, ABCA12, OMP, TSC2, GAS2L1, HELB, USH2A, BSCL2, BAG3, AQR, LAMA3, MYO9B, ADAP1, ERAS, TNS2, BTLA, PARD6B, IRX4, SLAMF1, MED17, SMIM43, DYNC2I1, TPH2, EFCAB8, MMUT, GRAMD2B, TRPC7, ARHGAP19, TMCC2, HMGCR, HLA-DQB1, RSRP1, NF2, ALK, CNOT3, HDX, SETX, DVL3, MAST3, PPP4R3B, USP4, MPL, SRRM1, SBF1, ARGLU1, FSIP2, NUMBL, LPAR5, LATS2, CCDC86, CEP128, CREBL2, ATAD2B, USP2, NTHL1, KDM2B, ZFYVE27, UNC80, NAALADL2, GZF1, HEATR5B, RASA4, C10orf62, INSRR, AKAP13, TMEM179B, CUL1, SLC27A5, PNMA8A, PSD2, ALPK2, CIAO3, STAT6, TRAT1, FCGBP, DMXL2, BCR, TMEM9B, USP15, RPS6KA6, PRDM2, KDM4C, PRDM11, FNIP2, PRKD2, GNAS, EPHB2, PLBD2, CD163, IL16, IL22, WDFY3, ZNF367, BAZ2B, CCDC177, CCDC14, SHROOM4, GALNT12, HS6ST2, RP1L1, UTY, KCND2, BMP5, THEMIS, TMEM217, PLEKHO1, SFSWAP, TLK1, MAP9, TAL1, SKIL, PLCB1, PHACTR2, PPFIA1, CHRNA5, TRIM6-TRIM34, SCHIP1, TUBA8, SLC38A6, ZC3H18, HDAC7, ICA1, RFC4, PLEKHH2, NARF, DEF6, TMC3, ESCO1, OR7C2, CEP85L, CTNNB1, DENND4C, ZC3H3, SSTR1, IK, PPHLN1, MTSS1, GARRE1, IRAG1, OR13J1, CCPG1, ARHGAP6, SYNGR3, POLQ, ACP3, BLTP1, C6orf15, MEIKIN, GNL3L, GRB14, TTN, C5AR2, CDC6, DRC7, IL1R2, ZCWPW1, LIG1, RGL2, OTOP1, CEP131, SOWAHB, ANO9, FOXO3, SUSD3, MDN1, MYL12B, SENP1, NR4A3, ALOXE3, MAP7D1, MYOD1, SPEG, TIPIN, MBD4, ARMC1, TBX3, MAST4, ZNF750, WDR20, RBM45, MTCL3, HBP1, ANKLE2, CYP4V2, TMEM109, DACT1, PAK6, MYO18B, HSPA8, AK9, GNL3, TRPM3, GOLGA1, NEK8, MYH4, ADGRL3, FHDC1, MRPS35, REV1, CCDC107, UCKL1, MTLN, ADSS1, GRM7, CELF6, TBC1D2, EPHB1, TRAPPC8, KTI12, SLC4A1AP, USE1, H2AC11, TCF23, AFG2A, ABCA1, RASA4B, MDP1, TESC, SEH1L, TCAP, SPECC1, KATNIP, ZFYVE16, CAPRIN2, ZFP91, XXYLT1, CCDC192, SPEN, SYNPO2, CEMIP2, CCP110, VSTM1, ABHD12, ACE, WDR81, NCKAP5, C12orf42, OSBPL2, FGA, RAN, STMN1, TMEM44, CNNM1, SCARF1, H2AC4, ABR, STAT1, PIK3AP1, ERCC6L, SLC9A2, SKI, SHOX2, H2AJ, RIPOR3, SCAPER, KICS2, HIVEP1, ADGRL2, ZGPAT, CCDC61, PHETA1, TPM2, CFAP144, ATRX, PKD1L1, USP40, LSM11, ATG16L1, LSG1, RNF40, MED30, LIPE, MALL, BTBD2, NNAT, ARHGAP29, THEM5, PRKAR2A, KIAA0408, NCAM1, CRACD, DRAXIN, SLC8A1, P3H1, FAM133B, NEK3, MYCN, HUWE1, LAMA2, MYL11, CFAP99, TAF1C, CPNE9, EPB41L2, TNS1, NKX1-1, CLTC, SPAG5, NRP2, SLC15A2, RAPH1, TRPV6, UNC5D, PHRF1, ABCA4, ATM, CYP4X1, SLC22A17, PANK2, BRDT, ADAMTS13, ISX, MCM3AP, ALPK3, MTX1, APBB3, ALDH1A2, SPANXD, GPR55, ODAD1, CCDC18, ATP7B, C2orf78, DUX4, DIAPH1, DNM3, LTB4R2, UVSSA, AKAP17A, TMEM8B, DUOX2, ARR3, ENTREP3, UTP20, OR5M11, IFFO1, TPD52L1, ZNF618, NIN, CCDC33, CWC22, SMYD4, XPO4, STARD3, STOX2, DMTN, NCKIPSD, INS-IGF2, SIPA1L3, TENM3, CHUK, LIN7C, INCENP, ANK3, RFXANK, ITGB3, FAT4, EPS15L1, BRF1, RASAL2, DIDO1, BTBD7, PPP1R2, SETD1A, PARP15, KRT40, BANK1, WASHC2A, ZSCAN10, BIRC3, SP2, CHAF1A, LIX1L, LRRC41, NSMF, CUL9, C17orf107, ABI2, ARPC1A, NTRK3, HSPB1, GALK2, ZAR1L, NKTR, RRP1, ARID1B, C16orf82, AP3B2, ANKS3, DAPK2, EPHB4, AGAP3, DNAH11, CCDC180, PAK5, PRRT4, EPS8L2, GJA3, COL6A2, CABP4, ZSWIM9, BIN2, FOXJ3, NFYC, GAD1, REPS1, PARD3B, LAMB2, KCNJ9, PIP5K1B, EFNA3, CTSA, PHF13, RBM15, AARS2, C2CD3, CLEC4F, PDIA4, MYBBP1A, BMP4, VCPIP1, GJD4, SLCO1B1, FAM133A, SLC75A1, CCAR1, CXXC5, ARMC5, SPIRE1, CCNT1, GID4, NR5A2, PPP1R13B, SASH3, SAMD4A, SETMAR, RASAL3, ANKS6, SPTY2D1, SORBS2, UBR5, MFSD6L, GLI2, SRSF6, CDK16, CEP290, FAM124B, APPL2, TRIM26, KAT6B, KIF25, ODF4, ARFGAP1, SDK1, SOX5, H2AC6, BHLHE22, GSAP, TGM7, ACVR1C, HDAC6, TCHP, ARHGAP22, ERBIN, TELO2, PALM3, SLC9A3, ZC3H13, SPAG6, CEP164, EEF1G, HTRA1, SLC22A9, WWC1, HLA-DRB4, STT3A, CYTIP, PCDH11Y, TMEM156, RGPD2, NPHS2, SP8, ARHGAP21, SUPV3L1, SCNN1A, PIF1, PDE2A, SRSF10, FGD6, KIF1A, GIGYF2, ELP1, LMNA, CELSR3, NRG1, CDY2A, CEL, ADAMTS1, RNF25, PPP1R2B, HEATR1, FAT1, KLHL17, AGAP2, ABI1, CLPX, CASKIN1, PIP5K1A, SRRM5, SBSPON, DDX24, MUC5AC, EPB41L3, MRAS, MYNN, GLYAT, TRO, BPIFB4, RFX7, PUM3, ZNF185, CHD1, ANKS1A, NBEAL2, KIF18B, VPS13B, HPSE, WDR87, BOD1L1, PDE3A, IKBKG, KIRREL3, HEATR9, AMOTL1, ZC3HAV1, USP31, ITGB5, PSMD3, CDKN2AIP, FBF1, ZNF652, RUNX3, CARMIL2, CACNA1G, DNAH10, ZBTB39, TPO, TSSC4, ZBTB12, TRIP10, ZBTB18, TMEM91, INO80B, H2AC21, ESS2, SRRM2, ID2, CEP192, TRIM17, BRD2, GPR18, EMSY, KCNE3, DOCK10, VSTM2B, KIF16B, PCDHGC5, RANBP2, CELA2B, CHD9, KIF26B, UBL3, SRSF4, TLE1, DNAJC14, CYP7B1, SYNE1, DUSP3, BMP2, SP9, MYL12A, EP400, ZNF532, POM121C, MSH5, PCDH9, NCR1, ASCC3, CDK12, DNAJA3, PPFIA3, DENND6B, KIAA0232, PTPRN2, VPS37C, SPTA1, NCAN, PLS1, RPUSD2, KIF19, H2AC20, PPP1R16B, PLCB3, MAP2K7, HECTD2, RAPGEF4, SAC3D1, SCAF1, PGM2L1, YEATS2, KIAA0586, OSBPL7, RPS6, TRPC6, ESR1, HEPACAM, EYS, NKAPL, SMG5, SFTA2, GRIP2, CCDC158, ZNF469, FIGN, NOS2, NOS1, DTNA, EIF3G, GRIK5, ATP7A, EMC1, AASS, MRPL44, ITCH, DNAH3, PDE4DIP, METTL13, FAM120A, PDZD2, MUC16, SLX4, CPQ, UXS1, NID1, MAP4K4, CLASP2, TMEM80, CERT1, ZNF133, MACROD1, WDR62, KCNJ16, TRIOBP, PAK4, C22orf31, ZMYND11, MUC22, LAMP3, H2AC7, HMCN1, NUAK1, KLC2, SLC22A11, CDKL5, CDV3, CSF1, SAMD11, HRH4, ANK2, CIBAR1, FAM124A, SEC16A, TRPM4, MAP3K4, TTLL3, PECAM1, TBCB, CEP295, ATXN7L1, TJAP1, LGSN, SEMA4B, CFAP221, GLI1, KDM5B, PLA2G4A, RAB44, KIDINS220, SERPINB10, DNAH9, TMC2, TNIK, APOBEC3C, PCDHGA8, RBM39, TDRD1, UBN2, PLEKHN1, PLA2R1, ADCY4, NR1I3, TOGARAM2, KCNK10, ZNF787, KALRN, FSCN3, ZBTB11, ALG13, LAMA1, GANC, ADAMTS4, TSPOAP1, CBARP, CFAP46, ZBTB22, GABRQ, TSC22D2, FANCD2, RGL1, CRK, CSPP1, RAI1, CECR2, SPATA3, MRPL49, TTC33, SERPINF1, CHD2, DNAI1, SYNJ1, NRAP, GLO1, DNAH6, SLC22A24, OR7C1, CCDC144A, SYNPO2L, ABCD2, COPB1, VAMP8, MTMR14, FGD5, STMN2, IL1RAPL1, AADAC, USP18, SLK, ARHGEF15, FAM186A, PRRX1, ADGRA2, TRPC3, CCDC85C, ACOT4, CLASRP, TBC1D1, PCARE, RSPH3, USP37, TSLIG2, TXNDC16, NFE2L2, AKAP10, GIMAP8, GTSE1, KIF27, KCTD18, SLC7A3, MYO7A, DYSF, POLR2M, CNTN5, LPAR3, SYNGAP1, KRT9, SPATA2, HSPA12A, CCDC87, H2AC18, BECN2, CRKL, MTMR7, SPAG17, HACL1, MYSM1, PURG, VPS53, FBXO40, HTRA3, ZNF687, ZFP28, FOXO1, XRCC4, KLHL6, H2AC25, COBLL1, VIRMA, ANKRD50, MGAM2, SLC8A3, TBC1D17, ROGDI, RPSA, CLTCL1, HSPG2, GOLGA4, KRT10, ANKRD17, NDUFA10, TASOR2, FLT1, ESYT1, ZRANB2, RIOX1, CFAP47, LRRTM1, CYP4B1, TMEM114, ZNF517, SLC1A7, IKZF1, CNNM3, TCAIM, KIF1B, HELQ, WDR25, MUC20, ANPEP, RNF181, ABHD18, ZFP36, RNF38, SLC5A11, OXTR, SCGB2A2, MEFV, ABCF1, ARHGAP17, PRR12, DOK5, ENG, SP1, CLCN1, BICDL2, CNTN3, BRD10, TGIF1, TMEM134, FBH1, MAP3K12, CDKL4, LRRC37A3, KIF1C, PCDH11X, SLC5A1, SLC38A7, PXN, CCDC17, CCNL1, PRKAR1B, EVPL, XK, TCP11L2, PPFIA2, IFRD1, GRIN2B, POMGNT2, CD72, GPRASP2, DLEC1, LAMA5, MARF1, FHOD3, OGFOD1, MYCBP2, USP24, ABI3BP, TECPR2, SLC25A39, MUC19, DNM1, RHPN2, SSH2, ITPRIP, PMFBP1, PRKAR1A, NBEAL1, BNC1, C1orf167, RNF169, NBAS, ASTN1, KIAA0319, EPHB3, DNAI2, APBA1, TARDBP, ROBO2, VEPH1, C6orf132, MKLN1, RETREG1, DBN1, ATP8B2, SNX17, TMC5, CAND2, RNH1, H2AC12, FILIP1, PDE8A, TEX14, SLFN5, PTPRO, CCDC80, SCARF2, H1-4, PHF12, RET, SPNS2, SNED1, ELMO3, OBSL1, BPTF, NOCT, NUB1, ITGA3, CBL, CTTNBP2, AIRE, TTC34, MFSD2B, ACVR2B, MON1A, RSRC2, DZANK1, PABPC3, ZFAT, RASIP1, ABCB9, MYCT1, IFRD2, CDCA7L, MYH3, TMEM129, RNF19A, NUDT14, PABPC1L2A, RUBCNL, TRPM6, HLA-DRB1, UTRN, SPAG1, CASP8AP2, AMOTL2, SREK1, ECH1, MEA1, FGFR1, MYLK3, PRAMEF17, ZNF721, FEN1, EML1, C5orf46, SPATA31E1, LYST, ARL9, PCNX3, BEST1, CCDC149, SPANXC, PABPC4, BECN1, CNTNAP2, ZNF747, DAAM1, CHERP, NEBL, WHAMM, MAP1LC3C, HJURP, C3orf52, VSTM4, FBXW9, TCL1B, RNF213, KLC1, HLA-DRB3

Column: 41598_2017_5960_MOESM5_ESM.xlsx-Supplementary_Table_5-Unnamed_233
Caption: (PKSP) search to identify novel putative substrates of these kinases. The resulting search produced 1234**5**  Supplementary Table 5
Genes (50): SOWAHA, DOCK6, KIFC3, TCF3, PRICKLE4, CYBA, FSCB, PKDREJ, GPRIN3, GLI2, FBRSL1, RGMB, MSH3, ZNF385A, GRIN2C, SLC28A3, IRS1, ASB10, TRIB2, MYCN, TCERG1L, OTUD1, C5AR2, SRCAP, SEMA6C, RCOR1, ADAM23, DNPH1, RNF25, MDH2, FAT2, PAK6, EFCC1, TTLL5, TTC9, BAD, FOXD1, CERCAM, OBSCN, WIPI2, KDM3B, GATA1, MICALL2, PAK5, ADCYAP1, MAGEB2, THADA, TLX2, SOX4, PAK4

Column: 41598_2017_5960_MOESM5_ESM.xlsx-Supplementary_Table_5-Unnamed_234
Caption: (PKSP) search to identify novel putative substrates of these kinases. The resulting search produced 1234**5**  Supplementary Table 5
Genes (46): ABCA2, CCNL2, LIMK1, PCNX2, TAS2R14, AHNAK2, NCAPG2, SAGE1, FBLN1, ANO2, C9, KIF3A, HNRNPL, TMEM131L, PRX, SPRED3, AR, CAAP1, MDM2, PCBP2, SRRM2, PRR13, HOOK3, PPIG, NR3C1, PGR, CNTN6, SYBU, PACSIN1, KRT10, PPIF, MSH4, THRAP3, MLLT10, CIRSR, SMOC2, BAG3, STAP1, PCF11, LIMK2, CDRT4, SPRY4, NAV2, KLHL1, PI4KA, PARP8

Column: 41598_2017_5960_MOESM5_ESM.xlsx-Supplementary_Table_5-Unnamed_235
Caption: (PKSP) search to identify novel putative substrates of these kinases. The resulting search produced 1234**5**  Supplementary Table 5
Genes (28): CHTF18, ZMYND15, MAST4, RNH1, LIMCH1, ARMC7, APC, MYLK, ZFP37, GYS1, MAPK8IP3, EEF1A2, TSEN54, PDX1, LHX9, EPHB4, HTR1E, CDC42EP2, PASK, ADGRB2, TRIM16, LTA4H, SELENOH, EEF1A1, NOTCH1, RABL6, TBX6, EXD3

Column: 41598_2017_5960_MOESM5_ESM.xlsx-Supplementary_Table_5-Unnamed_236
Caption: (PKSP) search to identify novel putative substrates of these kinases. The resulting search produced 1234**5**  Supplementary Table 5
Genes (59): IER5, SLIT2, GPSM2, EXOC4, CFAP119, SYNE2, H3-7, R3HDM2, SPTB, SLC9A8, ETF1, UBN1, ATRNL1, RPS13, OGFOD3, H3-3A, PRRT2, AGAP2, ABI3BP, H3-5, TICRR, POLR2F, RTTN, CTNND2, USP29, HAPLN1, H3-3B, AAGAB, PRDX1, CEP95, TBX10, CATSPERG, PRTG, FAM217B, H3C15, CEP89, HERC1, JMJD1C, RIN3, SNAPC1, TBL2, ZNF609, RAD50, H3-4, CFAP300, JUND, SACS, CEP152, CHRM2, SRP14, ANLN, HUWE1, HIBCH, H3C1, IGSF22, JUN, MUC22, SACK1B, CCDC187

Column: 41598_2017_5960_MOESM5_ESM.xlsx-Supplementary_Table_5-Unnamed_237
Caption: (PKSP) search to identify novel putative substrates of these kinases. The resulting search produced 1234**5**  Supplementary Table 5
Genes (6): SRC, YES1, PDGFRA, PDGFRB, ABTB3, FYN
